Source: Rummagene, which extracts columns of genes from supplementary tables. Genes are given as human symbols even where the study used another organism, and not in the table's order.

Genes (9): PLAU, UBR2, F2R, NOS3, USP10, CBL, UBR1, CDH1, NOS2
Column: v1.xml-Table_2-Gene_abbreviation

Genes (17): GSTT1, MAPK3, MT1G, TXNRD1, GSTM3, MAP3K7, TXNRD3, FOSL1, SOD1, JUN, GSTO1, GSTO2, MAPK14, MAPK8, MT3, MAP3K1, GSTM1
Column: v1.xml-Table_3-IPA_gene_abbreviation

Paper: PMC3755508
